Paper: PMC7161147
Gene lists read by software from the paper's tables and supplementary files (Rummagene). Names were converted to human gene symbols, whatever the organism studied; row order is not kept.

Column: 12864_2020_6706_MOESM1_ESM.xlsx-S1_ENH_onlyhuman_5to20-gene_name
Caption: 5 to 20 post-conception weeks that harbor mSNCs and do not contain Neanderthal/Denisovan changes (**Suppl. Mat**)  Additional file 1. Supplementary Material
Genes (118): ABL1, ACOT9, ADAMTS6, ADRA2C, AFAP1, AKAP7, APOBEC4, APRT, ARID3A, ASH2L, ASS1, ATP2B4, ATP2C1, ATP8A1, BCAR1, BCOR, BPHL, CADM3, CFDP1, CHD2, CHD8, CHEK2, CHST1, COA8, COL16A1, COX7A2L, CPEB4, CREB5, CTDSPL, DENND3, DMRTA2, DPP6, DSCAML1, DYNC2I2, EPC2, ERF, FAHD2B, FAM193A, FILIP1L, FJX1, FSCN1, GLI4, GPM6A, GRIN2B, HERC2, HIVEP2, HTT, HUNK, IGSF8, JMJD1C, KCNA3, KCNQ5, LIMCH1, LIPA, LRRC23, LRRC55, MGLL, NADK2, NAV3, NEUROD6, NHSL1, NKAIN2, NPTX1, NR4A2, NTMT1, PARP11, PCDH8, PHC1, PIGV, PKNOX2, PLAAT1, PLCL1, PLEC, PLP2, POLRMT, POP5, PRDM12, PUF60, PXDC1, RBM11, RBM4B, RCAN1, RGN, RHOU, RIT1, RNASET2, RNF111, RNF4, RNF44, RPRM, SBF1, SCAMP3, SETD1A, SETX, SH3BP2, SH3GLB2, SORCS2, SOX2, SPG7, STK10, STK33, TCF25, TFE3, TFEB, TMED10, TMEM120B, TMLHE, TMTC1, TOP6BL, TP53I11, TRMT9B, TSC22D3, WDR41, WDR82, WNT7A, ZBTB17, ZNF630, ZNF83

Column: 12864_2020_6706_MOESM1_ESM.xlsx-S2_PROM_onlyhuman_5to20-gene_name; 12864_2020_6706_MOESM1_ESM.xlsx-S4_PROM_mutation-density-gene_name
Caption: 5 to 20 post-conception weeks that harbor mSNCs and do not contain Neanderthal/Denisovan changes (**Suppl. Mat**)  Additional file 1. Supplementary Material
Genes (88): AKAP8L, ANKS1B, APBB2, ARHGAP21, ASIC1, ATP1A3, ATP5MJ, BCAR1, C11orf96, CD9, CDC16, COA1, CTPS2, DGAT2, DLGAP4, DYNC1H1, ENTREP3, EXOSC2, FBXW7, FIS1, FKBP1A, FOXJ2, FOXP2, FUT8, GAS7, GGA1, GLI3, GOLM2, GRIA2, HDAC6, HS6ST2, IFNGR1, KDM6A, KHDRBS1, KLC1, KLHDC8B, LIMCH1, LRRC14, LRRC23, LRRC47, MAGEF1, MAP2K2, MAPKAPK3, MED18, MIB1, MTHFD1L, MTUS1, NADK2, NFIB, NPTX2, NRN1, NUDT16L1, OSBPL11, OSBPL5, PABIR3, PAIP2, PDE4D, PDZD2, PHLPP1, PHRF1, PIM2, PLPBP, PLXNA2, PUF60, RBM4B, RIPOR1, RNH1, RPL6, RPRM, SETD1A, SF3B4, SLC2A3, SLC3A2, SPATS2, SPEG, SPOP, SPOUT1, SV2A, TCF4, TDRD7, TMEM181, TRIM44, UBE2A, UST, VPS13D, WDFY2, ZFAT, ZHX1

Column: 12864_2020_6706_MOESM1_ESM.xlsx-S3_ENH_mutation-density-gene_name
Caption: 5 to 20 post-conception weeks that harbor mSNCs and do not contain Neanderthal/Denisovan changes (**Suppl. Mat**)  Additional file 1. Supplementary Material
Genes (65): ACOT9, AFAP1, AKAP7, APRT, ATP2C1, BCOR, BPHL, CADM3, CHD8, COX7A2L, CPEB4, CREB5, DMRTA2, DPP6, DYNC2I2, EPC2, ERF, FAHD2B, FJX1, FSCN1, GPM6A, GRIN2B, HUNK, KCNQ5, LIPA, LRRC23, MGLL, NADK2, NEUROD6, NHSL1, NKAIN2, NPTX1, NTMT1, PIGV, PLAAT1, PLCL1, PLEC, PLP2, PXDC1, RBM11, RBM4B, RGN, RHOU, RIT1, RNF44, RPRM, SBF1, SCAMP3, SETD1A, SH3GLB2, SORCS2, SOX2, STK10, STK33, TFE3, TMED10, TMLHE, TMTC1, TOP6BL, TRMT9B, TSC22D3, WDR41, WDR82, WNT7A, ZNF630

Column: 12864_2020_6706_MOESM1_ESM.xlsx-S5_Regulatory_Regions_in_Sweep_regions-gene_name
Caption: 5 to 20 post-conception weeks that harbor mSNCs and do not contain Neanderthal/Denisovan changes (**Suppl. Mat**)  Additional file 1. Supplementary Material
Genes (12): AKAP8L, ATP1A3, DYNC1H1, FBXW7, FILIP1L, MIB1, NR4A2, PDZD2, RNF44, SETD1A, SPOP, WDR82
